Paper: PMC10828477
Gene lists read by software from the paper's tables and supplementary files (Rummagene). Names were converted to human gene symbols, whatever the organism studied; row order is not kept.

Column: 11357_2023_871_MOESM2_ESM.xlsx-CBL_age_associated_CpGs-UCSC_RefGene_Name
Genes (237): AARS2, ABHD16A, ACBD7, ACP4, ACTG2, ADRA2C, ALDH7A1, ANAPC16, ANGPTL6, ANKRD33B, ANXA2R, APOC3, AQP5, ARID3A, ARL4C, ARPC1B, ATOX1, B3GAT2, BBS2, BHLHE40, BMI1, BNC1, BRD1, BRK1, BSX, C10orf88, CAMTA1, CARD14, CARMIL2, CBFA2T3, CCDC57, CCDC63, CCDC85C, CCND2, CCNF, CDC23, CENPF, CIAO3, CLMP, CLSTN3, COL8A2, CPQ, CR1L, CRAMP1, CRH, CSNK2B, CUEDC1, CUL9, DAB1, DCLK3, DES, DGKI, DIP2C, DLX2, DMC1, DNAAF3, DNAJA2, DNAJC11, E2F3, E2F4, EBF3, EHBP1L1, EIF1AD, EIF3M, ELOVL2, ELP6, EMX1, ENC1, ERRFI1, ESCO1, EVI5, EXD2, FAAP20, FEM1C, FOXO1, FRMD8, FTH1, FZD9, GALNT18, GAS2L3, GDF10, GFRA3, GMCL1, GOLT1A, GPR37, GRID2, H2AC11, H3C10, H3C6, HDAC4, HECA, HLA-DMA, HLA-DMB, HOOK1, HOXC10, HOXC13, HPX, HSBP1, HSPB1, HUNK, IGF1R, IMPACT, IQUB, IRF9, ITGB5, ITPR2, KDM3B, KIF11, KIFAP3, KLF14, KLF15, KLF5, KLF9, KLHL17, KLHL31, LAP3, LDHB, LMO7, LPCAT2, LRP5, MACF1, MAFA, MAN2A1, MAN2A2, MAP10, MAP3K12, MED21, MKLN1, MLNR, MOCOS, MRPL14, MRPS22, MRTO4, MSX1, MTA1, MVB12B, MYDGF, MYH10, MYO15B, MYO1F, NEFH, NEO1, NFIC, NHLRC1, NINL, NKPD1, NKX6-1, NPY1R, OTX1, PAF1, PBX4, PCDH12, PDE4DIP, PDZRN3, PHLDA1, PIPOX, PLK2, POLA2, POLE4, POLR1A, PPRC1, PRDM2, PRICKLE1, PRKAG2, PRR15L, PRRT1, PRSS12, PTH1R, PTP4A1, PTPN7, RAB12, RAB1B, RAB32, RAB7A, RAI1, RBBP8NL, RCSD1, RHPN1, RHPN2, RIIAD1, RNF207, RPA2, RPP25, RXRA, SAXO5, SAYSD1, SCFD2, SFRP1, SFRP2, SFRP4, SHISA2, SIX5, SLC44A4, SLC8B1, SND1, SNN, SOWAHA, SOX12, SPATA18, SPC25, SRSF7, STX7, SUB1, SYNGR3, SYPL2, TBL2, TBX21, TEC, TGIF2, TMEM185B, TNFAIP3, TNRC6A, TOP2B, TPST1, TRIL, TRIM44, TRIM59, TRIM67, TRIP6, TSPAN18, TUBG2, UBR4, UNC5A, UPB1, USP35, VIM, YJU2B, ZBTB16, ZFR2, ZNF140, ZNF320, ZNF395, ZNF396, ZNF518B, ZNF532, ZNF589, ZYG11A

Column: 11357_2023_871_MOESM2_ESM.xlsx-MTG_age_associated_CpGs-UCSC_RefGene_Name
Genes (1243): A1BG, AARS2, ABCA7, ABCC2, ABHD15, ABTB3, ACADL, ACAP3, ACER1, ACOT4, ACSL1, ACTA1, ACVR1B, ADAMTSL5, ADAP1, ADARB2, ADCY1, ADCY2, ADGRB1, ADGRD1, ADGRD2, ADGRG7, ADGRL3, ADIPOR2, ADM, ADORA2B, ADRA1B, ADRA2C, ADRB1, AGBL4, AGPAT4, AGRN, AHDC1, AIG1, AJUBA, AKAP8L, AKR1C8, ALDH7A1, ALK, ALOX12B, ALPK3, ALX1, ALX3, AMOTL1, ANGPTL6, ANK1, ANKRD11, ANKRD33B, ANKRD34B, ANKRD35, ANKRD40, ANKRD44, ANP32B, ANPEP, ANTXR2, ANXA2R, AOPEP, AP2A2, AP4M1, APCDD1L, APOA4, APOC2, AQP5, ARHGAP20, ARHGAP22, ARHGEF10, ARHGEF17, ARHGEF26, ARID3A, ARL10, ARL4C, ARMC1, ARPC1B, ARPP21, ARVCF, ATAD3C, ATG14, ATG16L2, ATG9B, ATOH1, ATOH8, ATP13A4, ATP1B2, ATP4A, ATP6V0E1, ATP8A2, ATP9A, ATP9B, AUH, AURKB, AVP, AVPR1A, AZU1, B3GALT4, B3GAT2, B3GNT9, BAHD1, BAIAP2L2, BAIAP3, BARHL2, BARX2, BCL2L13, BCL6, BHLHE23, BHLHE41, BHMT, BICDL1, BLK, BMP8A, BMP8B, BNC1, BNIP3, BOK, BRF1, BRK1, BRSK2, BSX, BTG1, BTG2, BTN1A1, C10orf88, C18orf32, C1QTNF4, C1orf174, C1orf216, C2CD4A, C2CD5, C2orf68, C2orf72, C3orf18, C7orf57, C9orf40, CA4, CACNA1B, CALB1, CALCOCO2, CAMTA1, CAPN2, CARMIL2, CARMIL3, CASKIN2, CASZ1, CAVIN1, CAVIN2, CBR4, CBS, CBX4, CBY3, CCDC126, CCDC167, CCDC33, CCDC40, CCDC71, CCDC85C, CCL28, CCND2, CCNI2, CCNO, CCR10, CD163L1, CD70, CD81, CD8A, CDC42EP4, CDH1, CDH13, CDH15, CDH22, CDH23, CDH8, CDH9, CDK2AP2, CDR2L, CDX1, CDYL, CEBPD, CECR2, CELF6, CELSR3, CENPB, CENPU, CENPV, CEP135, CEP15, CEP295, CEP41, CFAP161, CFAP20, CFAP221, CFAP299, CFAP43, CFAP53, CFAP65, CFAP90, CFAP95, CFDP1, CHAF1B, CHCT1, CHD5, CHGA, CHODL, CHRD, CHRNB4, CHST11, CHST12, CHST9, CHSY1, CIART, CILP2, CLCN1, CLDN15, CLEC14A, CLEC2L, CLIC6, CLMN, CLPB, CLRN2, CLVS2, CLYBL, CMAS, CMTM6, CMYA5, CNPY1, CNTNAP1, CNTNAP5, COA7, COL16A1, COL1A2, COL9A2, COLGALT2, COMMD1, COMMD3, COPS6, CORO1A, COX14, COXFA4L2, CPEB1, CPEB3, CPLX2, CPNE3, CPNE4, CPXM2, CR1L, CRACDL, CRADD, CRAMP1, CREB5, CRH, CRIP2, CRTAM, CRYL1, CSMD1, CTPS1, CUL9, CUX2, CXXC5, CYFIP1, CYP26B1, CYP2J2, CYRIA, DAB1, DAP, DAPK2, DAW1, DBH, DBX1, DDB2, DDX5, DEF6, DERA, DES, DGKE, DGKQ, DHH, DHX9, DKK1, DLGAP2, DLGAP4, DLX2, DMRT3, DMRTA2, DNAAF3, DNAH10, DNAJC11, DNAJC6, DNALI1, DOCK10, DOCK4, DOCK5, DOCK6, DPH1, DPH7, DPY19L1, DRC7, DSCAML1, DUOX2, DUS1L, DUSP1, DUSP29, DUSP5, DYNC1H1, EBF1, EBF3, EBF4, ECEL1, ECHDC2, ECI1, EFCAB13, EFEMP2, EFHD2, EFNA5, EGFL8, EGFLAM, EGR2, EGR4, EIF3A, EIF3D, EIF3M, EIF5A2, ELAC1, ELAPOR1, ELMO1, ELOA, ELOVL2, ELOVL4, ELOVL5, ELP6, EMILIN3, EML2, EN1, EN2, ENOX1, ENPP6, ENTPD7, ENTREP2, EP400, EPAS1, EPHB3, ESCO1, ESR1, ESYT2, EVI5, EVX1, EVX2, EXOSC2, F3, FABP5, FADS2, FAF1, FAM163A, FAM167A, FAM171A2, FAM174C, FAM20C, FAM241B, FAM24A, FAM53A, FAM78B, FANK1, FBLL1, FBXL16, FBXL4, FBXL8, FBXO41, FBXW4, FCHSD2, FGF10, FGF12, FGF17, FGF2, FGF23, FKBP4, FKBP5, FLRT2, FMNL2, FNDC1, FNIP2, FOXA1, FOXB1, FOXC1, FOXD2, FOXD3, FOXD4, FOXE1, FOXE3, FOXF1, FOXF2, FOXG1, FOXI2, FOXI3, FOXK1, FOXP1, FRMD4A, FRY, FSCN1, FSTL1, FSTL3, FTL, FURIN, FUT4, FZD1, FZD5, FZD7, FZD9, GAB2, GABBR2, GABRA4, GADD45G, GALNT11, GALNT14, GALNT9, GALR3, GAREM2, GAS2L3, GATA4, GBX2, GCM2, GDF7, GDNF, GFOD1, GGN, GGT7, GJA1, GJA3, GJB2, GJC2, GJD3, GLCCI1, GLO1, GLS2, GLT1D1, GNA12, GNG7, GP5, GPR152, GPR157, GPR158, GPR176, GPR25, GPR37, GPR6, GPR62, GPR68, GPR78, GRAMD2A, GRB10, GREM1, GRHL3, GRIN2C, GRK3, GRM3, GRM8, GRPEL2, GRWD1, GTF2H3, GUCA1A, GYG1, H1-3, H1-5, H2AC16, H3C10, H3C11, H3C6, H4C1, H4C11, H4C12, H4C6, HAND2, HAPLN3, HBEGF, HCN1, HDAC4, HECW2, HELZ, HGS, HGSNAT, HHIP, HIVEP1, HK2, HLA-B, HLX, HMG20B, HMGN1, HMOX1, HMX2, HMX3, HOOK1, HOXA10, HOXA13, HOXA2, HOXA3, HOXA4, HOXA5, HOXA6, HOXB7, HOXC10, HOXC11, HOXC13, HOXC4, HOXC8, HOXD10, HOXD11, HOXD12, HOXD13, HOXD3, HOXD4, HOXD8, HOXD9, HSPA2, HSPA6, HSPB1, HTR1A, HTR5A, HTT, ID4, IDUA, IER2, IER5, IFI16, IFIT1, IFNGR2, IFNL3, IFT140, IGF2BP3, IGFBP5, IGSF10, IGSF9B, IL12B, IL12RB2, IL17REL, IL20RB, IL36R, IMPACT, INA, INHBB, IQGAP1, IQSEC1, IQSEC3, IRAK2, IRF6, IRX1, IRX5, ISL1, ISM1, ITGA2B, ITGA5, ITGA9, ITGBL1, ITPKA, ITPKB, ITPR3, ITPRIP, JAKMIP1, JARID2, JCAD, KAT7, KATNB1, KATNBL1, KBTBD11, KCNA3, KCNA4, KCNA6, KCNA7, KCNAB3, KCNC3, KCNJ12, KCNJ6, KCNK12, KCNK13, KCNK9, KCNQ1, KCNS1, KCNS3, KCTD2, KDM3B, KIAA1614, KIF11, KIF19, KIF1B, KIF21A, KIF21B, KIF24, KIF26A, KIF5C, KIFAP3, KL, KLF11, KLF14, KLF5, KLHL14, KLHL33, KLHL35, KNOP1, KRR1, KRT81, KRT83, KSR2, KY, LAMC1, LAMP3, LAMTOR4, LBX1, LCN15, LCNL1, LDLRAD3, LEMD1, LHFPL4, LHFPL6, LHX1, LHX4, LHX8, LIMD1, LMCD1, LMF1, LMO7, LMTK1, LMTK3, LMX1A, LMX1B, LOX, LPIN1, LRATD1, LRBA, LRFN1, LRIG1, LRIT1, LRP11, LRRC10B, LRRC4B, LRRK1, LTBP2, LVRN, LZTFL1, LZTS2, M1AP, MACF1, MACROD2, MACROH2A2, MAFA, MAFB, MAFK, MAGOH, MAML3, MAN1A1, MAN2A1, MAN2B1, MAP1LC3B, MAP3K12, MAP3K14, MAP6D1, MAP7, MAPK11, MAPK13, MAPK8IP1, MARCKS, MDC1, MED21, MEGF9, MEIOC, MEOX2, MEX3B, MEX3D, MGMT, MICAL2, MICALL2, MIDEAS, MIDN, MIER2, MINAR1, MIXL1, MKLN1, MKX, MLLT6, MLNR, MMP11, MMP15, MMP17, MMP25, MOCOS, MRPL23, MRPS15, MRPS22, MSANTD3, MSL3B, MTSS2, MTURN, MUL1, MVB12B, MXD4, MYBL2, MYBPHL, MYH15, MYO10, MYO16, MYO3A, MYO5C, MYOD1, MYPOP, MYT1L, NACC2, NAV1, NCAM2, NDUFA10, NEFH, NELFB, NELFCD, NEMF, NEURL1, NEUROD1, NFE2L3, NGFR, NHLRC1, NIBAN1, NID1, NINJ2, NINL, NIPAL1, NIPSNAP1, NKAPL, NKD1, NKD2, NKX2-2, NKX2-4, NKX2-6, NKX2-8, NKX3-2, NKX6-1, NLGN1, NME9, NMRK2, NOA1, NOLC1, NOSIP, NPAS4, NPM2, NPR1, NPR3, NPTX2, NPY, NR2E1, NR5A1, NRBP2, NRIP3, NRL, NRP1, NRTN, NSUN7, NT5DC3, NUP42, NUP93, NUS1, NXPH1, OCA2, OGFRL1, OLIG2, OLIG3, ONECUT1, ONECUT2, OSBPL10, OSBPL1A, OTP, OTUD1, OTUD7A, OTULINL, OTX1, OTX2, OVOL2, P2RX7, P3H4, P4HA3, PAQR5, PAQR9, PARD3, PASK, PAX6, PAX9, PBX4, PCDHB15, PCDHB3, PCNT, PCNX2, PDE4C, PDGFC, PDGFRA, PDX1, PDXK, PDZK1IP1, PEMT, PENK, PEX11G, PGLYRP2, PHAX, PHLDA3, PHLDB3, PHOX2A, PHRF1, PI15, PI4K2B, PIEZO1, PIK3AP1, PIK3CD, PIK3R1, PIPOX, PITX1, PITX3, PKN1, PKNOX2, PLA2G4D, PLAAT4, PLEKHA6, PLIN5, PLPPR3, PLSCR3, PLXNA2, PNKP, POC5, PODN, POLE2, POLE4, POLK, POLN, POLR1A, POM121L2, POR, POU3F1, POU4F1, POU4F2, POU4F3, PPARGC1B, PPID, PPM1E, PPM1H, PPP1CC, PPP1R12C, PPP1R13B, PPP1R2, PPP1R35, PPP2R3A, PPP2R5A, PPP6R2, PPRC1, PRAC2, PRDM1, PRDM13, PRDM14, PRDM2, PRDM8, PRDX6, PRICKLE1, PRKAG2, PRKCZ, PRKD1, PRKG1, PRLHR, PROCR, PRPH, PRRT1, PRRT2, PRRT3, PRSS12, PRSS16, PRTFDC1, PRTG, PSKH2, PSMD9, PSTPIP1, PTF1A, PTGER4, PTGFRN, PTH1R, PTH2, PTK6, PTP4A1, PTPN11, PTPRN, PTPRR, PXDN, PYGO1, QPCT, R3HDM2, RAB12, RAB40B, RAB4A, RAI1, RANBP17, RANBP2, RARA, RASA3, RASEF, RASGEF1A, RASGEF1C, RB1, RBP4, RBP7, RCBTB2, RETREG1, RGCC, RGS17, RGS2, RGS22, RGS9BP, RHOD, RHPN2, RLN1, RNF157, RNF207, RNPC3, RNPEPL1, ROR2, RORA, RORB, RPA2, RPH3AL, RPL19, RPL22, RPP25, RPS6KA1, RPS6KB2, RSPH9, RSPO2, RTBDN, RTN4RL1, RYBP, RYR2, S100A2, SAC3D1, SAFB2, SALL3, SAXO5, SCG2, SCGN, SCNN1G, SCTR, SCUBE1, SDK1, SDK2, SEC31B, SECISBP2, SEMA4B, SEMA6A, SERTAD2, SESTD1, SFXN3, SGPP2, SGTA, SH2B2, SH2B3, SH3PXD2A, SH3PXD2B, SH3RF1, SHANK2, SHISA2, SHISA6, SHISA7, SHPK, SIM1, SIX1, SIX3, SIX6, SLC10A4, SLC11A1, SLC12A5, SLC16A8, SLC17A6, SLC17A7, SLC20A2, SLC22A15, SLC25A42, SLC29A3, SLC2A3, SLC5A2, SLC5A8, SLC6A11, SLC7A10, SLC7A14, SLC7A5, SLC8A2, SLC8B1, SLCO4A1, SLCO4C1, SLFN12L, SLITRK3, SLX4IP, SMG8, SMIM24, SMUG1, SNAI1, SNCAIP, SND1, SNF8, SNN, SNTG1, SNX29, SOCS1, SOD3, SORL1, SORT1, SOWAHA, SOWAHB, SOX1, SOX11, SOX12, SOX14, SOX17, SOX4, SP7, SPACA6, SPATA18, SPC25, SPEG, SPHK2, SPIDR, SPNS2, SPOCD1, SPPL3, SPRR2B, SPRR2E, SPSB4, SRCIN1, SRGAP1, SRRM3, SRRM4, SRSF12, SRSF7, SST, SSTR1, SSTR4, ST3GAL4, ST3GAL5, ST8SIA3, STARD13, STARD9, STEAP4, STK38L, STK40, STMP1, STX11, STX1B, STXBP5L, SUFU, SULT4A1, SUMO3, SUPT16H, SUSD5, SV2C, SYCE1L, SYCN, SYCP2, SYDE1, SYNDIG1, SYNDIG1L, SYNGR3, SYNJ2, SYPL2, SYT7, SYTL3, TACR2, TACR3, TACSTD2, TADA2B, TAF3, TAF5, TAF7, TAFA1, TAMALIN, TANGO6, TBC1D22B, TBK1, TBPL1, TBR1, TBX15, TBX2, TBX4, TBXT, TCERG1L, TCF21, TCF25, TEAD3, TEC, TEKTL1, TENM4, TENT5B, TES, TEX30, TFAP2A, TFAP2B, TFAP2D, TFAP2E, TFAP4, TFCP2L1, TFPI2, THBD, TLL2, TLN2, TLNRD1, TLX3, TMC8, TMEM101, TMEM119, TMEM121, TMEM14A, TMEM163, TMEM167B, TMEM181, TMEM185B, TMEM190, TMEM242, TMEM244, TMEM263, TMEM273, TMEM41A, TMEM52, TMEM62, TMEM88, TMIE, TMX4, TNF, TNFAIP3, TNFRSF10A, TNFRSF1B, TNFSF9, TNNC2, TNS1, TNXB, TOMM22, TOMM40L, TOX, TPCN2, TPST1, TRAF2, TRAPPC12, TRAPPC9, TRIL, TRIM15, TRIM44, TRIM58, TRIM59, TRIM71, TRIP10, TRNP1, TRPV1, TRRAP, TSNARE1, TSPAN18, TSPYL5, TTC22, TTC29, TTC7B, TTLL7, TUBB3, TUBG2, TWIST1, TWSG1, TXNRD1, UBE2E2, UBE2O, UBE3D, UCN, ULBP1, UNC13A, UNC5D, UNKL, USP31, USP35, UTP25, VAMP2, VAMP3, VASH1, VAX2, VDAC1, VIM, VOPP1, VPS36, VSX2, VWA7, VWCE, WIZ, WNT10A, WNT5A, XKR4, XKR6, YBEY, YBX2, YPEL2, ZAR1, ZBTB42, ZBTB44, ZBTB46, ZBTB47, ZBTB7A, ZC3HAV1L, ZCCHC14, ZDBF2, ZDHHC12, ZFP62, ZFP64, ZFP69, ZFPM2, ZFR2, ZFYVE21, ZIC1, ZIK1, ZKSCAN1, ZNF106, ZNF14, ZNF154, ZNF177, ZNF217, ZNF229, ZNF251, ZNF267, ZNF300, ZNF343, ZNF354A, ZNF395, ZNF396, ZNF418, ZNF454, ZNF469, ZNF496, ZNF518A, ZNF518B, ZNF526, ZNF528, ZNF530, ZNF552, ZNF560, ZNF575, ZNF578, ZNF586, ZNF592, ZNF609, ZNF653, ZNF689, ZNF69, ZNF695, ZNF76, ZNF773, ZNF814, ZNF875, ZNF879, ZYG11A, ZYG11B
